Paper: PMC11274279
Source: Rummagene, which extracts columns of genes from supplementary tables. Genes are given as human symbols even where the study used another organism, and not in the table's order.

Column: biomedicines-12-01427.nxml-Table_3-ID
Genes (14): ADGRV1, ALMS1, BTD, COL4A4, DMXL2, KARS1, LRP2, MITF, MYO15A, OTOG, PEX26, SLC26A4, USH2A, VCAN
